Gene lists read by software from the paper's tables and supplementary files (Rummagene). Names were converted to human gene symbols, whatever the organism studied; row order is not kept.

Genes (10): ABCB1, ABCC1, ABCG2, ACP5, ADORA2A, AKR1B1, AKT1, ALOX12, APP, ARG1
Column: TCA-16-e70040-s001.pdf-0-Unnamed_0

Genes (10): CASP1, CASP3, CD38, CDK2, CFTR, CSNK2A1, CXCR1, EGFR, ESR1, ESR2
Column: TCA-16-e70040-s001.pdf-0-Unnamed_1

Genes (10): F2, FLT3, GSK3B, HMOX1, IGF1R, IL18, IL1B, KDR, KIT, MAPK1
Column: TCA-16-e70040-s001.pdf-0-Unnamed_2

Genes (10): MAPK14, MAPK3, MAPK8, MCL1, MET, MMP12, MMP13, MMP2, MMP3, MMP9
Column: TCA-16-e70040-s001.pdf-0-Common_genes

Genes (10): MPO, NFE2L2, NFKBIA, NLRP3, NOS2, PARP1, PIK3R1, PKM, PLA2G1B, PLA2G2A
Column: TCA-16-e70040-s001.pdf-0-Unnamed_3

Genes (9): PLG, PTGS2, PTK2, SRC, SYK, TERT, TNF, TTR, XDH
Column: TCA-16-e70040-s001.pdf-0-Unnamed_4

Genes (13): AKT1, CASP3, EGFR, ESR1, GSK3B, IL1B, MAPK1, MAPK3, MAPK8, MMP9, PTGS2, SRC, TNF
Column: TCA-16-e70040-s001.pdf-1-Protein

Paper: PMC11923709
